Paper: PMC9117268 (part 1 of 4)
Source: Rummagene, which extracts columns of genes from supplementary tables. Genes are given as human symbols even where the study used another organism, and not in the table's order.

Column: 41467_2022_30322_MOESM13_ESM.xlsx-Fig_4d-gene
Genes (60): AHNAK ANKHD1 ATG2B ATXN2L C1orf198 CCT8 CD2AP CKAP5 COPG2 CORO1B CRKL CSDE1 CSTPP1 CTPS1 CTTN DVL2 DVL3 EIF4B EIF4E2 EIF4G1 EIF5 EPB41L3 EXOC4 FASN FLNA FLNB G3BP1 GCN1 GEMIN5 GIGYF2 HDLBP HSPA1A HSPA5 HSPA8 KEAP1 LARP1 MRE11 MRTFB NUFIP2 PDLIM5 PGAM5 PPP6R3 PRRC2C RANBP2 RANGAP1 RPS3A RUVBL1 RUVBL2 SERBP1 SRP68 STRAP TAGLN2 TIPRL UBAP2L VDAC1 VDAC2 XRN1 YTHDC2 ZBTB33 ZC3HAV1

Column: 41467_2022_30322_MOESM13_ESM.xlsx-Fig_5b-Symbol
Genes (1154): ABCA2 ABCA3 ABCB1 ABCC1 ABCC4 ABCC5 ABHD12 ABHD16A ABHD3 ACSL3 ACVR1B ADAM10 ADAM15 ADAM9 ADAMTS1 ADCK2 ADCY3 ADCY6 ADGRA3 ADGRB2 ADGRL2 ADIPOR2 ADM ADORA2B ADPGK AGA AGPAT1 AGPAT2 AGPAT3 AGRN AGTRAP AIG1 AKAP1 ALCAM ALG1 ALG10B ALG12 ALG2 ALG3 ALG5 ALG6 ALG8 ALG9 AMFR ANGEL1 ANKLE2 ANO6 ANOS1 APH1A APLP1 APLP2 APMAP APOC1 APOE APP ARL6IP1 ARL6IP5 ARL6IP6 ARSK ARV1 ASAH1 ASIC1 ASPH ASPNAT ATAD1 ATF6B ATG9A ATP11A ATP11B ATP11C ATP13A1 ATP13A2 ATP13A3 ATP1A1 ATP1A3 ATP1B1 ATP1B3 ATP2A2 ATP2B1 ATP2C1 ATP6AP1 ATP6AP2 ATP6V0A1 ATP6V0A2 ATP6V0B ATP6V0C ATP6V0E1 ATP8B2 ATP9A ATRAID AUP1 B2M B3GALT6 B3GAT3 B4GALNT3 B4GALT1 B4GALT3 B4GALT5 B4GALT7 BACE2 BAMBI BCAP29 BCAP31 BFAR BLCAP BMP6 BMP7 BMPR1A BPNT2 BRI3BP BSCL2 BSG BST2 BTD BTN2A1 BTN2A2 C1GALT1C1 C1QTNF1 C1orf159 C3orf52 C5orf15 C6orf120 C6orf89 CACNA2D1 CADM1 CADM4 CALR CALU CANT1 CANX CCDC47 CD151 CD164 CD276 CD302 CD320 CD44 CD46 CD47 CD55 CD58 CD59 CD63 CD81 CD9 CD99 CD99L2 CDC50A CDH2 CDIPT CDS2 CELSR2 CEPT1 CERCAM CERS1 CERS2 CERS4 CERS5 CERS6 CGA CGRRF1 CHID1 CHPF2 CHPT1 CHRNA5 CHST10 CHST14 CHST15 CHSY1 CISD2 CKAP4 CLCC1 CLCN3 CLCN7 CLDN12 CLDND1 CLN3 CLN5 CLN6 CLPTM1 CLPTM1L CLSTN1 CLU CMTM3 CMTM6 CMTM8 CNIH1 CNIH4 CNNM1 CNNM3 CNPY2 CNPY3 CNPY4 COCH COL14A1 COL2A1 COL4A1 COL4A2 COL6A1 COLEC12 COLGALT1 COMT COX6A1 CPD CPE CPVL CREG1 CRELD1 CRELD2 CRTAP CSGALNACT2 CST3 CTSA CTSB CTSC CTSD CTSL CTSV CTSZ CXCL16 CYB561A3 CYB561D2 CYB5R1 CYBA CYBC1 CYP51A1 DAD1 DAG1 DDOST DDR1 DDRGK1 DEGS1 DERL1 DERL2 DERL3 DGAT1 DGCR2 DHCR24 DHCR7 DHRS13 DHRS3 DHRS7 DHRS7B DIAPH1 DIPK1A DIPK1B DNAJB11 DNAJB12 DNAJC1 DNAJC10 DNAJC18 DNASE2 DOLK DOLPP1 DPAGT1 DPM3 DPY19L1 DPY19L3 DRAM2 DSE DSG2 EBP EBPL ECE1 EDEM1 EDEM2 EDEM3 EDIL3 EFNA3 EFNB1 EFNB2 EGFL7 ELMOD2 ELOVL1 ELOVL2 ELOVL4 ELOVL5 ELOVL6 ELOVL7 EMB EMC1 EMC10 EMC3 EMC4 EMC7 EMP2 EMP3 ENTPD4 ENTPD6 ENTREP3 EPCAM EPDR1 EPHA2 EPHA7 EPHA8 EPHB4 EPHX1 ERBB2 ERFE ERG28 ERGIC1 ERGIC2 ERGIC3 ERLEC1 ERLIN1 ERLIN2 ERMP1 ERO1A ERO1B ERP29 ESYT1 ESYT2 EXD2 EXT1 EXT2 EXTL2 EXTL3 F11R F2R F2RL1 FAABTP FADS1 FADS2 FAF2 FAM171A1 FAM174A FAM20C FAM234A FAM234B FAM3C FAM8A1 FAT1 FBLN1 FBN2 FCGRT FGFR1 FGFR2 FGFR3 FGFRL1 FJX1 FKBP10 FKBP11 FKBP14 FKBP2 FKBP7 FKBP9 FKRP FLVCR1 FN1 FSTL1 FUCA1 FUCA2 FURIN FUT8 FXYD5 FXYD6 FZD3 FZD6 G6PC3 GAA GALNT1 GALNT14 GALNT18 GALNT2 GALNT3 GALNT6 GALNT7 GANAB GAS1 GAS6 GBA1 GDPD1 GGCX GGH GGT7 GHDC GINM1 GJA1 GJB2 GJC1 GLA GLB1 GLB1L2 GLCE GLG1 GLMP GLT8D1 GM2A GNPTAB GNPTG GNS GOLIM4 GOLM1 GOLM2 GOLT1B GPAA1 GPAT4 GPC3 GPC4 GPHRA GPM6B GPR107 GPR161 GPR27 GPRC5C GPX3 GPX8 GRINA GRN GUSB GXYLT1 HACD1 HACD2 HACD3 HACL2 HAPLN3 HERPUD1 HEXA HEXB HLA-A HLA-B HLA-C HLA-DMB HLA-DPA1 HLA-DQB1 HLA-E HLA-F HM13 HMGCR HNRNPU HS2ST1 HS6ST1 HS6ST2 HSD17B11 HSD17B12 HSD17B6 HSP90B1 HSPA13 HSPA5 HYAL2 HYOU1 ICMT IFI27L1 IFI30 IFI6 IFITM1 IFNAR1 IFNGR1 IGF2R IGFBP2 IGFBP5 IGSF3 IGSF8 IKBIP IL10RB IL13RA1 INSIG1 ITFG1 ITGA5 ITGB1 ITGB5 ITM2B ITM2C JAG2 JAGN1 JAM3 JKAMP KCNK1 KDELR1 KDELR2 KDELR3 KDSR KIAA0319L KIAA2013 KIRREL1 KRTCAP2 KTN1 LAMA4 LAMA5 LAMB1 LAMB2 LAMC1 LAMP1 LAMP2 LAPTM4A LAPTM4B LBR LCLAT1 LDLRAD3 LEMD2 LEMD3 LEPR LEPROT LEPROTL1 LGALS3BP LGMN LGR4 LGR5 LHFPL6 LINGO1 LIPA LMAN1 LMAN2 LMAN2L LMBR1 LMBR1L LMBRD1 LMF2 LNPK LOXL1 LPCAT1 LPCAT2 LPCAT3 LPCAT4 LRFN1 LRIG1 LRIG3 LRP11 LRP5 LRP6 LRP8 LRPAP1 LRRC8A LRRC8D LSR LY6E M6PR MAGT1 MAN1A1 MAN1B1 MAN2A1 MAN2A2 MANEAL MANF MARVELD1 MARVELD2 MBOAT7 MBTPS1 MBTPS2 MCAM MCFD2 MCOLN2 MCOLN3 MDK MEGF8 MESD MET MFAP2 MFAP3 MFGE8 MFSD1 MFSD11 MFSD12 MFSD2A MGAT1 MGAT2 MGAT5 MGST1 MGST2 MIA3 MICA MICB MIGA2 MINPP1 MLEC MMGT1 MOGS MOXD1 MPDU1 MPPE1 MPZL1 MSMO1 MT-ATP6 MT-ATP8 MT-CO1 MT-CO2 MT-CO3 MT-CYB MT-ND1 MT-ND2 MT-ND3 MT-ND4 MT-ND4L MT-ND5 MT-ND6 MTDH MUL1 MXRA7 MYADM MYDGF NAAA NAGA NAGLU NAT14 NBL1 NCAM1 NCLN NCR3LG1 NCSTN NDC1 NDFIP1 NDFIP2 NDST2 NDUFC2 NECTIN2 NELL2 NEMP1 NEO1 NETO2 NEU1 NFE2L1 NHLRC3 NICOL1 NID1 NID2 NIPA1 NIPAL3 NMU NOMO1 NOMO2 NOMO3 NOTCH2 NPC1 NPDC1 NPTN NPTX1 NPTX2 NRCAM NRM NSMCE3 NT5C3A NTN1 NUCB1 NUCB2 NUP210 NXPH4 OAF OCIAD1 OCLN ORMDL1 ORMDL2 ORMDL3 OS9 OSTM1 OTULINL P2RX4 P2RX5 P3H1 P3H3 P3H4 P4HA1 P4HA2 P4HB P4HTM PABPC1L PACC1 PAM PAQR3 PAQR4 PCDH19 PCDH7 PCNX3 PCNX4 PCOLCE2 PCSK6 PCSK7 PCYOX1 PCYOX1L PDGFC PDGFRL PDIA3 PDIA4 PDIA6 PDPN PDZD8 PEDS1 PEMT PERP PGAP4 PGRMC1 PGRMC2 PHTF2 PIEZO1 PIGF PIGG PIGH PIGK PIGL PIGM PIGN PIGO PIGQ PIGT PIGU PKDCC PLAC1 PLAT PLD3 PLD6 PLOD1 PLOD2 PLOD3 PLP2 PLXNA1 PLXNB2 PLXND1 PMP22 PODXL PODXL2 POFUT1 POFUT2 POGLUT2 POGLUT3 POMGNT1 POMGNT2 POMT1 PON2 POR PPIB PPIC PPP1R15B PPT1 PPT2 PRAF2 PRCP PRDX4 PRKCSH PRNP PROCR PRRG1 PRSS12 PRSS23 PSAP PSEN1 PSEN2 PSENEN PTDSS1 PTDSS2 PTGFRN PTK7 PTPRA PTPRF PTPRG PTPRK PTPRS PTPRU PTTG1IP PVR PXDN QPCT QPCTL QSOX1 QSOX2 RABAC1 RAMP1 RCN1 RCN2 RDH10 RDH11 RDH14 REEP3 REEP4 REEP5 RER1 RETREG3 RETSAT RFT1 RGMB RHBDD1 RHBDD2 RHBDD3 RMDN3 RNASEK RNASET2 RNF121 RNF122 RNF13 RNF139 RNF145 RNF149 RNF215 RNF26 RNFT1 ROBO1 RPN1 RPN2 RRBP1 RTN3 RTN4 RUSF1 SAMD8 SAR1B SARAF SC5D SCAMP1 SCAMP2 SCAMP3 SCAMP4 SCAP SCARB1 SCARB2 SCD SCD5 SCPEP1 SDC1 SDC2 SDC3 SDC4 SDF2 SDF2L1 SDF4 SEC11C SEC61A1 SEC61A2 SEC62 SEC63 SELENOI SELENOM SELENON SELENOP SELENOS SELENOT SERINC1 SERINC2 SERINC3 SERPINE2 SERPINF1 SERPINH1 SFRP1 SFT2D1 SFT2D2 SGCB SGCE SGPL1 SGPP1 SGPP2 SGSH SIGMAR1 SIL1 SLC10A3 SLC11A2 SLC12A2 SLC15A4 SLC16A1 SLC16A10 SLC16A14 SLC16A2 SLC17A5 SLC18B1 SLC19A1 SLC19A2 SLC1A3 SLC1A5 SLC20A1 SLC20A2 SLC22A5 SLC23A2 SLC26A2 SLC27A2 SLC27A3 SLC27A4 SLC29A1 SLC29A2 SLC2A1 SLC30A5 SLC30A6 SLC31A1 SLC33A1 SLC33A2 SLC35A1 SLC35A2 SLC35A3 SLC35B1 SLC35B2 SLC35B4 SLC35E1 SLC35F1 SLC35F2 SLC35F5 SLC35G2 SLC35H1 SLC37A3 SLC37A4 SLC38A1 SLC38A10 SLC38A2 SLC38A9 SLC39A1 SLC39A10 SLC39A14 SLC39A3 SLC39A6 SLC39A7 SLC39A8 SLC39A9 SLC3A2 SLC41A1 SLC41A3 SLC43A1 SLC44A2 SLC46A1 SLC47A1 SLC4A2 SLC52A2 SLC5A6 SLC61A1 SLC66A1 SLC6A15 SLC6A6 SLC71A1 SLC71A2 SLC75A1 SLC7A1 SLC7A2 SLC7A5 SLC7A6 SLC9A7 SLC9D1 SLCO4A1 SLIT2 SMO SMOC1 SNX14 SNX19 SNX25 SOAT1 SORT1 SPCS1 SPCS2 SPCS3 SPINT2 SPNS1 SPPL2A SPPL2B SPPL3 SPTLC1 SPTLC2 SQLE SRD5A3 SREBF1 SREBF2 SRPRA SRPRB SSR1 SSR2 SSR3 SSR4 ST7 ST7L STARD3 STC2 STEAP1 STEAP3 STIM1 STING1 STOM STT3A STT3B SUCO SULF2 SUMF2 SUN1 SUN2 SURF4 SV2A SYNGR1 SYNGR2 SYP SYPL1 SYS1 SYVN1 TACC1 TAP1 TAP2 TAPBP TBL2 TCTN1 TCTN3 TECR TEX261 TEX264 TFRC TGFBR1 TGOLN2 THBS4 THEM6 TIMP1 TIMP2 TIMP3 TLCD1 TLCD3A TM2D1 TM2D2 TM2D3 TM7SF2 TM7SF3 TM9SF1 TM9SF2 TM9SF3 TM9SF4 TMBIM1 TMBIM4 TMBIM6 TMCO1 TMED1 TMED10 TMED2 TMED3 TMED4 TMED5 TMED7 TMED9 TMEFF1 TMEM100 TMEM101 TMEM106B TMEM109 TMEM115 TMEM120A TMEM123 TMEM129 TMEM132A TMEM132E TMEM138 TMEM147 TMEM161A TMEM161B TMEM164 TMEM165 TMEM170A TMEM179B TMEM18 TMEM181 TMEM184B TMEM185A TMEM185B TMEM192 TMEM201 TMEM205 TMEM208 TMEM209 TMEM214 TMEM222 TMEM223 TMEM237 TMEM245 TMEM248 TMEM25 TMEM254 TMEM259 TMEM33 TMEM35B TMEM38B TMEM39A TMEM39B TMEM41A TMEM41B TMEM43 TMEM50A TMEM50B TMEM59 TMEM60 TMEM62 TMEM63B TMEM68 TMEM80 TMEM87A TMEM9 TMEM94 TMEM97 TMEM98 TMT1A TMTC1 TMTC3 TMTC4 TMUB2 TMX1 TMX2 TMX3 TMX4 TNFRSF10B TNFRSF10D TNFRSF12A TNFRSF1A TNFRSF21 TOR1A TOR1AIP1 TOR1B TOR2A TOR3A TP53I13 TPBG TPP1 TPRA1 TRAM1 TSPAN12 TSPAN13 TSPAN14 TSPAN15 TSPAN3 TSPAN31 TSPAN33 TSPAN6 TSPAN7 TSPAN9 TTC13 TTC17 TTLL3 TTYH3 TUSC3 TWSG1 TXNDC11 TXNDC12 TXNDC15 TXNDC16 TXNDC5 TYRO3 UBAC2 UBE4A UBIAD1 UBXN8 UGGT1 UNC50 UNC5B UST UXS1 VEGFA VEZT VKORC1 VKORC1L1 VMP1 VOPP1 WLS WNT5B XBP1 XPR1 XRCC2 XXYLT1 YIF1A YIF1B YIPF1 YIPF2 YIPF3 YIPF4 YIPF6 ZDHHC12 ZDHHC13 ZDHHC18 ZDHHC20 ZDHHC5 ZDHHC8 ZDHHC9 ZFYVE27 ZMPSTE24

Column: 41467_2022_30322_MOESM13_ESM.xlsx-Fig_5c-Symbol; 41467_2022_30322_MOESM13_ESM.xlsx-Fig_5d-Symbol
Genes (1557): AAAS AARS2 AASS ABCB7 ABCC4 ABCD3 ABCE1 ABCF1 ABCF2 ABHD10 ABHD12 ACAA1 ACAA2 ACAD9 ACADM ACADSB ACADVL ACAT1 ACBD3 ACLY ACO2 ACOT13 ACSL3 ACSL4 ACTG1 ACTL6A ACTR1A ACTR3 ADAM10 AFF4 AFG3L2 AGK AGPAT1 AGPS AIFM1 AIMP1 AIMP2 AK2 AK4 AKAP1 ALDH18A1 ALDH1A2 ALDH1B1 ALDH2 ALDH3A2 ALDH5A1 ALDH7A1 ALDH9A1 ALDOA ALG1 ALG5 ALYREF AMFR ANAPC5 ANAPC7 ANKFY1 ANKHD1 ANKRD17 ANP32A ANP32B ANXA2 AP1B1 AP1G1 AP2A1 AP2S1 AP3B1 AP3D1 API5 APLP2 APMAP APOO APP ARCN1 ARF3 ARF4 ARF5 ARG2 ARHGAP19 ARL1 ARL6IP5 ARL8B ASAH1 ASCC3 ATAD1 ATAD3A ATAD3B ATF7IP ATL2 ATP13A1 ATP1A1 ATP1B3 ATP2A2 ATP5F1A ATP5F1B ATP5F1C ATP5F1D ATP5MG ATP5MK ATP5PB ATP5PD ATP5PF ATP5PO ATP6AP1 ATP6AP2 ATP6V0A1 ATP6V0D1 ATP6V1E1 ATP6V1F ATP6V1G1 ATPAF1 ATXN2L AUP1 AURKA AURKB BAG2 BAIAP2L1 BAZ1A BCAP31 BCAS2 BCAT2 BCKDHA BCKDHB BCOR BRD2 BRD4 BSG BTF3 BUB3 BYSL BZW1 BZW2 C19orf53 C1QBP C9orf78 CAB39 CACYBP CALM2 CALR CALU CAND1 CANX CAPNS1 CAPRIN1 CAPZB CARS2 CASK CAT CBX3 CCAR1 CCAR2 CCDC124 CCDC137 CCDC47 CCDC97 CCNA2 CCNB1 CCNB2 CCT2 CCT3 CCT4 CCT5 CCT6A CCT7 CCT8 CD276 CD2BP2 CD320 CD81 CD99 CDC123 CDC20 CDC23 CDC42 CDC50A CDC5L CDC73 CDIPT CDK1 CDK12 CDK2 CDK2AP1 CDK5RAP1 CDK5RAP3 CDKN2A CELF1 CELF2 CENPF CEP170 CEPT1 CERS2 CERS6 CFL1 CGGBP1 CHAF1B CHAMP1 CHCHD2 CHD4 CHD8 CHID1 CHP1 CHTOP CIRBP CISD1 CISD2 CKAP2 CKAP4 CKAP5 CKB CKMT1A CKS1B CKS2 CLPB CLPP CLPTM1 CLPTM1L CLPX CLTC CMAS CNNM3 CNOT1 CNP CNPY2 COA3 COA4 COA6 COASY COCH COLGALT1 COMMD3-BMI1 COMT COPA COPB1 COPB2 COPE COPG1 COPG2 COPZ1 COQ3 COQ8A COQ9 COX15 COX17 COX4I1 COX5A COX5B COX6B1 COX7A2L COXFA4 CPD CPOX CPSF2 CPSF6 CPSF7 CPT2 CPVL CREG1 CRTAP CRYZ CS CSDE1 CSE1L CSNK1A1 CSNK2A1 CSNK2A2 CSNK2B CSRP2 CSTF2 CTBP2 CTNNA1 CTNNAL1 CTNNB1 CTNNBL1 CTR9 CTSA CTSB CTSC CTSD CUL2 CUL3 CUL4A CUTA CYB5A CYC1 CYCS CYFIP2 CYP51A1 DAP3 DARS1 DARS2 DAZAP1 DCAF1 DCAF7 DCAF8 DCAKD DCTN4 DCUN1D5 DCXR DDA1 DDB1 DDOST DDRGK1 DDX1 DDX18 DDX20 DDX21 DDX24 DDX39B DDX3X DDX42 DDX46 DDX47 DDX49 DDX5 DDX50 DDX52 DDX6 DEGS1 DEK DHCR24 DHCR7 DHX15 DHX38 DHX40 DHX9 DIABLO DIMT1 DIS3 DKC1 DLAT DLD DLST DNAJA1 DNAJA2 DNAJA3 DNAJB11 DNAJB12 DNAJC2 DNAJC7 DNAJC8 DNM2 DOLPP1 DPM1 DPM3 DPY30 DR1 DRG1 DSG2 DSTN DYNC1H1 DYNLL1 EARS2 EBP ECH1 ECHS1 ECI1 ECI2 ECSIT ECT2 EDF1 EEF1A1 EEF1B2 EEF1E1 EEF1G EEF2 EFHD1 EFTUD2 EHD4 EI24 EIF1 EIF1AX EIF2A EIF2AK2 EIF2B1 EIF2S1 EIF2S2 EIF2S3 EIF3A EIF3B EIF3C EIF3D EIF3E EIF3F EIF3G EIF3H EIF3I EIF3J EIF3K EIF3L EIF3M EIF4A1 EIF4A3 EIF4B EIF4E EIF4G1 EIF4G2 EIF4H EIF5 EIF5A ELAC2 ELAVL1 ELMOD2 ELOB ELOC ELOVL5 ELP3 EMC1 EMC3 EMC7 EMD ENAH ENDOG ENO1 EPB41L3 EPHA2 EPHA7 EPHX1 EPRS1 ERAL1 ERCC1 ERCC3 ERGIC2 ERLIN2 ERP29 ESYT1 ETF1 ETFA ETFB EWSR1 EXOC7 EXOSC1 EXOSC10 EXOSC4 EXOSC9 EXT2 EZR F11R FADS2 FAF2 FAHD1 FAM3C FANCI FAR1 FARSA FARSB FASN FASTKD2 FASTKD4 FASTKD5 FAU FBL FBN2 FBXO28 FDFT1 FDX1 FDXR FECH FEM1B FEN1 FH FHL1 FIS1 FKBP10 FKBP3 FLOT2 FOXC1 FOXRED2 FPGS FRG1 FSTL1 FTH1 FUBP3 FUNDC1 FUS FXN G3BP1 G3BP2 GADD45GIP1 GALNT2 GAPDH GARRE1 GATAD2A GATAD2B GATC GATD3 GBA1 GCN1 GCSH GDI2 GEMIN4 GEMIN5 GET3 GFM1 GFM2 GGH GHITM GIGYF2 GLA GLB1 GLDC GLG1 GLRX5 GLUD1 GLYR1 GMPS GNA11 GNAI1 GNAI3 GNB1 GNB2 GNL2 GNL3L GNPAT GNS GOLGA2 GOLM1 GOLPH3 GOLPH3L GOSR1 GOT2 GPAA1 GPATCH4 GPD2 GPKOW GRB2 GRPEL1 GRPEL2 GRSF1 GRWD1 GSE1 GSR GTF2F1 GTF2F2 GTF2H2C GTF2I GTF3C1 GTF3C4 GTF3C5 GTPBP3 GTPBP4 GXYLT1 H1-10 H1-2 H2AZ2 H3-3B HACL1 HACL2 HADH HADHA HADHB HARS1 HAX1 HBS1L HCFC1 HDAC1 HDAC2 HDGFL2 HDHD5 HDLBP HEATR1 HELLS HEXA HEXB HIBADH HIBCH HIGD1A HINT2 HK1 HK2 HLA-A HLA-C HLTF HM13 HMGA1 HMGB1 HMGB2 HMGCR HMGN1 HMOX2 HNRNPA0 HNRNPA1 HNRNPA2B1 HNRNPA3 HNRNPAB HNRNPD HNRNPF HNRNPH1 HNRNPK HNRNPL HNRNPR HNRNPU HNRNPUL1 HOXB9 HS2ST1 HSD17B10 HSD17B12 HSD17B4 HSP90AA1 HSP90AB1 HSP90B1 HSPA13 HSPA1B HSPA5 HSPA9 HSPD1 HSPE1 HTATSF1 HYOU1 IARS1 IARS2 IDE IDH2 IDH3A IDH3B IDH3G IGF2BP1 IGF2R IK ILF2 ILF3 ILKAP IMPDH2 INTS1 INTS13 INTS3 IQGAP1 IQGAP2 IRAK1 IRF2BP2 ISCA1 ISCU ITGB1 IVD JUP KARS1 KCTD12 KCTD15 KCTD3 KCTD5 KDM1A KHDRBS1 KHSRP KIAA2013 KIF20A KIF22 KIF23 KIF2C KIF4A KIF5B KIFC1 KPNA2 KPNA3 KPNA6 KPNB1 KTN1 LAMB1 LAMC1 LAMP1 LAMP2 LAMTOR5 LAP3 LARP1 LARS1 LAS1L LBR LCP1 LDHA LDHB LEO1 LETM1 LGALS3BP LGMN LIG3 LIN7C LMAN2 LMNB1 LMNB2 LONP1 LONP2 LPCAT3 LPGAT1 LRPAP1 LRPPRC LRRC41 LRRC47 LRRC59 LRWD1 LSM4 LSR LTN1 LUC7L2 LUC7L3 LYPLAL1 MAGOHB MAGT1 MAN2A1 MAN2B1 MANF MAP1LC3B MAPK1 MAPRE1 MARCKS MARCKSL1 MATR3 MBD3 MCCC2 MCFD2 MCL1 MCM2 MCM3 MCM4 MCM5 MCM6 MCM7 MCMBP MDC1 MDH2 MDN1 ME2 MED12 MED4 MEPCE MESD METAP2 METTL2B MFGE8 MFN1 MFN2 MGST1 MIA3 MICU2 MIX23 MLEC MLF2 MMGT1 MMUT MOGS MORF4L1 MORF4L2 MPZL1 MRE11 MRFAP1 MRM3 MRPL10 MRPL11 MRPL14 MRPL15 MRPL16 MRPL17 MRPL18 MRPL19 MRPL20 MRPL21 MRPL23 MRPL24 MRPL27 MRPL28 MRPL3 MRPL33 MRPL37 MRPL38 MRPL39 MRPL4 MRPL40 MRPL41 MRPL43 MRPL44 MRPL45 MRPL46 MRPL47 MRPL48 MRPL49 MRPL50 MRPL53 MRPL55 MRPL58 MRPS10 MRPS12 MRPS14 MRPS16 MRPS18A MRPS18B MRPS2 MRPS22 MRPS23 MRPS24 MRPS26 MRPS27 MRPS30 MRPS31 MRPS33 MRPS34 MRPS35 MRPS7 MRPS9 MRTO4 MSH2 MSH6 MSN MT-CO2 MTA1 MTA2 MTDH MTHFD1L MTHFD2 MTPAP MTREX MTX1 MXRA7 MYBBP1A MYH10 MYH9 MYL12A MZT2B NAA10 NAA25 NACA NACC1 NAF1 NAP1L1 NAPA NAT10 NAXE NCAPD2 NCAPD3 NCAPG2 NCKAP1 NCSTN NDUFA10 NDUFA11 NDUFA12 NDUFA13 NDUFA2 NDUFA5 NDUFA6 NDUFA7 NDUFA8 NDUFA9 NDUFAB1 NDUFAF2 NDUFAF3 NDUFAF4 NDUFB1 NDUFB10 NDUFB11 NDUFB3 NDUFB4 NDUFB5 NDUFB7 NDUFB8 NDUFC2 NDUFS1 NDUFS2 NDUFS3 NDUFS4 NDUFS5 NDUFS6 NDUFS7 NDUFS8 NDUFV1 NDUFV2 NEDD1 NEDD8 NELFA NELFCD NEU1 NFS1 NHP2 NIF3L1 NIPSNAP1 NIPSNAP2 NLN NME1-NME2 NMT1 NNT NOC2L NOC4L NOL11 NOLC1 NOMO1 NONO NOP56 NOP58 NOSIP NPC2 NPLOC4 NPM1 NPM3 NPTN NPTX1 NRAS NSDHL NSF NSRP1 NSUN2 NT5C3A NUCB1 NUCB2 NUCLEOLIN NUDT19 NUDT21 NUDT4 NUP155 NUP188 NUP205 NUP210 NUP88 NUP93 NUSAP1 OAT OCIAD1 OCLN OGDH OGT OLA1 ORC3 ORC4 ORC5 ORC6 ORMDL2 OSBPL8 OSTC OXA1L OXCT1 P4HB PA2G4 PABPC1 PABPC4 PABPN1 PACSIN2 PAF1 PARK7 PARP1 PAWR PCBP1 PCBP2 PCLAF PCM1 PCNA PDCD4 PDCD5 PDHA1 PDHB PDIA4 PDIA6 PDK3 PDLIM1 PDS5A PEG10 PES1 PEX3 PFKM PFN1 PGAM5 PGRMC1 PHAX PHB1 PHB2 PHF5A PHGDH PIAS1 PIGT PIN1 PIN4 PIP5K1A PITRM1 PKN2 PLD3 PLK1 PLOD1 PLOD2 PLRG1 PLS3 PMAIP1 PMPCA PMPCB PNO1 PNPT1 POFUT1 POGLUT2 POGLUT3 POLA1 POLD1 POLDIP2 POLE POLR2A POLR2E POLR2L POLRMT PON2 POP7 POR PPIA PPIB PPIC PPIE PPIH PPP1CA PPP1CB PPP1CC PPP1R10 PPP2CB PPP2R1A PPP4C PPT1 PQBP1 PRC1 PRCC PRCP PRDX1 PRDX2 PRDX3 PRDX4 PRDX5 PRELID1 PRKAR1A PRKCI PRKDC PRMT1 PROCR PRPF19 PRPF6 PRPF8 PRPS1 PRRC1 PRRC2A PRRC2C PSAP PSIP1 PSMA6 PSMB1 PSMB2 PSMB4 PSMB5 PSMB6 PSMC1 PSMC2 PSMD12 PSMD2 PSMD4 PSMD6 PSME3 PSMG1 PSPC1 PTBP2 PTCD3 PTDSS1 PTGES3 PTMA PTPN1 PTRH2 PUF60 PUS1 PUS7 PWP1 PWP2 PYCR1 PYCR2 QKI QRSL1 QSOX2 RAB10 RAB11B RAB14 RAB18 RAB1A RAB1B RAB21 RAB2A RAB35 RAB5C RAB6A RAB7A RAB8A RABAC1 RAC1 RACGAP1 RACK1 RAD21 RAE1 RALA RAN RANGAP1 RAP1B RAP2C RARS1 RARS2 RAVER1 RB1 RBBP4 RBBP5 RBM12 RBM15 RBM25 RBM27 RBM3 RBM42 RBMX RCC1 RCC2 RCN1 RCN2 RDH11 RDH14 RDX RECQL REEP5 RER1 RFC1 RFC2 RFC3 RFC5 RHOA RHOB RHOT2 RNASEH2A RNF20 RNF40 RNF5 RNMT RNPS1 RPA1 RPA2 RPL10A RPL11 RPL12 RPL13 RPL13A RPL14 RPL15 RPL17 RPL18 RPL18A RPL19 RPL21 RPL22 RPL23 RPL23A RPL24 RPL26 RPL27 RPL27A RPL28 RPL29 RPL3 RPL30 RPL31 RPL32 RPL34 RPL35 RPL35A RPL36 RPL37A RPL38 RPL4 RPL5 RPL6 RPL7 RPL7A RPL8 RPL9 RPLP0 RPLP1 RPLP2 RPN1 RPN2 RPP30 RPRD1B RPS10 RPS10-NUDT3 RPS11 RPS12 RPS13 RPS14 RPS15 RPS15A RPS16 RPS17 RPS18 RPS19 RPS2 RPS20 RPS21 RPS23 RPS24 RPS25 RPS26 RPS27 RPS27A RPS27L RPS28 RPS29 RPS3A RPS4X RPS5 RPS6 RPS7 RPS8 RPS9 RPSA RRBP1 RRM1 RRM2 RRN3 RRP12 RRP1B RTCB RTL8C RTN3 RTRAF RTTN RUVBL1 RUVBL2 S100A10 SACK1D SACM1L SAP30 SAR1A SARNP SARS2 SART3 SBDS SCAF4 SCAF8 SCAMP3 SCARB1 SCARB2 SCD SCD5 SCFD1 SCML2 SCO1 SCO2 SCP2 SCPEP1 SDE2 SDF4 SDHA SDHB SEC22B SEC23A SEC23B SEC24B SEC61A1 SEC61B SEC62 SEC63 SERBP1 SERF2 SERINC1 SERPINH1 SET SF1 SF3A1 SF3A2 SF3A3 SF3B1 SF3B3 SF3B4 SF3B5 SFPQ SFSWAP SFXN1 SGTA SIN3A SINHCAF SKIC8 SKP1 SKP2 SLBP SLC12A2 SLC16A1 SLC1A5 SLC25A11 SLC25A13 SLC25A4 SLC25A5 SLC25A6 SLC27A2 SLC29A1 SLC2A1 SLC38A1 SLC38A2 SLC39A14 SLC3A2 SLC4A1AP SLC7A1 SLFN11 SLIRP SMAD5 SMARCA4 SMARCA5 SMARCC1 SMC1A SMC2 SMC3 SMC4 SMCHD1 SMU1 SND1 SNRNP200 SNRNP40 SNRNP70 SNRPA1 SNRPB SNRPC SNRPD1 SNRPD2 SNRPD3 SNRPE SNRPF SNRPG SNU13 SNX2 SNX3 SOAT1 SOD2 SPAG5 SPART SPCS2 SPCS3 SPINT2 SPPL2A SPTAN1 SPTLC1 SQLE SQSTM1 SRP14 SRP54 SRP68 SRP72 SRP9 SRPK1 SRPRA SRPRB SRRT SRSF11 SRSF3 SRSF6 SSB SSBP1 SSR1 SSR4 SSRP1 SSU72 ST13 STAG2 STAU1 STEEP1 STIP1 STOML2 STRAP STT3A STT3B STUB1 STX18 STX7 STX8 SUB1 SUCLA2 SUCLG1 SUGT1 SUMO1 SUMO3 SUPT16H SUPT5H SUPV3L1 SURF4 SYAP1 SYMPK SYNCRIP TACO1 TAF8 TAGLN2 TARDBP TARS2 TBL2 TCERG1 TCP1 TECR TELO2 TERF2IP TFAM TFIP11 TFRC THOC2 THOC5 THOC6 TIAL1 TIMCC TIMM13 TIMM17A TIMM23 TIMM44 TIMM50 TIMM8A TIMM8B TLE3 TM9SF2 TM9SF3 TMA16 TMBIM6 TMCO1 TMED10 TMED2 TMED4 TMED9 TMEM109 TMEM214 TMEM33 TMEM41B TMEM43 TMEM70 TMPO TMT1A TMX1 TMX2 TNFRSF10B TNPO1 TNPO3 TOMM22 TOMM70 TOP1 TOP2A TOR1B TPBG TPD52L2 TPI1 TPM4 TPR TPX2 TRIAP1 TRIM25 TRIM27 TRIM28 TRIM33 TRIR TRMT10C TRMT112 TRMT61A TRUB1 TSEN34 TSFM TSNAX TSPYL1 TSR1 TST TTC1 TTF2 TTK TTYH3 TUBA1B TUBB TUBB4B TUBG1 TUBGCP2 TUFM TXLNA TXLNG TXN TXN2 TXNDC12 TXNDC15 TXNDC5 TXNRD2 TYSND1 U2AF1 UBAC2 UBAP2L UBE2D2 UBE2G2 UBE2I UBE2J1 UBE2J2 UBE2S UBQLN1 UBQLN2 UBTF UBXN1 UBXN8 UFD1 UGGT1 UHRF1 UNG UPF1 UQCC1 UQCC2 UQCRB UQCRC1 UQCRC2 UQCRFS1 UQCRH UQCRQ USO1 USP1 USP11 USP22 USP33 USP48 USP7 VAMP3 VAMP8 VAPA VAPB VARS1 VARS2 VAT1 VBP1 VCP VDAC1 VDAC2 VDAC3 VIM VPS26A VPS29 VPS33A VPS35 VPS45 VPS52 VPS53 VRK1 WAPL WBP11 WDR3 WDR36 WDR48 WDR6 WDR77 WDR82 WLS WRN WRNIP1 XPO1 XPO5 XRCC5 XRCC6 XRN2 YARS2 YBX1 YBX3 YEATS4 YIPF3 YME1L1 YTHDF2 YTHDF3 YWHAB YWHAE YWHAG YWHAQ YWHAZ YY1 ZIC2 ZMPSTE24 ZNF146 ZNF207 ZNHIT6 ZRANB2 ZW10
